Gene lists read by software from the paper's tables and supplementary files (Rummagene). Names were converted to human gene symbols, whatever the organism studied; row order is not kept.

Genes (83): DNAH11 PRKAG3 TRIM9 MNT XKR5 SLFN5 EXO5 PFDN2 ALG3 ZNF385B COL1A1 WDR33 MOB3A RPL26L1 TCTA ARF6 HK3 KDM2A GPRC5B LRP1 COX19 TMEM50A SFXN2 TMEM43 PRKAB1 ZNF513 FGFRL1 CARS2 C6orf132 GGA3 RERE MROH8 TPGS1 ABCG1 SKI CDC14A BPNT2 EPN3 UXS1 LSM10 SPRTN WHRN NFYA RGS19 AHDC1 SCNN1D KLHDC2 MARVELD3 SEPHS2 STUM SNAPC2 NOXRED1 CBFA2T3 XKR6 CLSTN1 CCDC138 ZNF490 C1QTNF1 RTF2 CPNE2 ZNF639 PPP2R2D TUFM PTGDR PANK1 FOXF1 PGP ENG CAPZB RAET1G PRR3 TTLL10 UNK RFX8 RASSF5 GRPEL1 CCNDBP1 SP4 GPR152 HSPH1 C8orf58 MEST FTH1
Column: 12916_2026_4672_MOESM2_ESM.xlsx-Table_S1-Unnamed_10

Genes (73): TADA2B RADIL EPHA2 SLCO6A1 PUS10 CEBPE C1QTNF8 PIP5K1C PDE4C MMRN2 ASAP1 PPP1CA LSP1 SART1 GNL1 EHMT2 AGO2 CARD9 ASAH1 DHX16 DNAJB12 ZNF706 DNASE2 CARHSP1 DAB1 TLE2 PPP6R2 FEZ1 KLC1 GNAO1 PALM ILF3 ESR1 KCNK7 LSM7 STK11 RBM33 PHRF1 AKT1 WT1 HGFAC TRIM13 LRP2BP CFAP58 RASSF1 GABBR1 DEGS2 TRPM1 HDAC4 SRRT MED24 DAAM1 TRIM9 SAMD11 TRPM5 RNF187 CSNK1D ADAM29 TXNIP HAL LHPP CALR H6PD VAV3 RIPOR1 PACRG HLTF RILP LMTK1 TRIM2 CACNG2 HOXB4 MYO7B
Column: 12916_2026_4672_MOESM2_ESM.xlsx-Table_S2-Unnamed_10

Genes (68): MEGF6 RIPOR2 TAPBP KCNC4 SPRR2D SDK1 HR PLA2G4E LGR6 VAV3 GTF3C1 SGCA FAAP100 HOXB4 BSN ALAD YJEFN3 RBBP8NL GAS2L1 FGF12 REXO1 B3GALT4 VPS9D1 PDX1 TNS4 IL17RC FAAP20 SDF2L1 ILF3 TBX5 MIIP FBXO16 FMNL2 LMNA SAMD11 ALG9 RHOC GABBR1 SVIL ZNF397 RILP ZFPM1 ALPK1 MYO15A LMTK1 CACNA1B PALM MYO7B BMAL1 RASGEF1C USP28 MICAL1 VILL LY6G5C NDRG4 ZNF395 COP1 VSIG8 DNASE1 PGAM5 CBLN1 DMTN ACSBG1 PLXNA1 SNX15 CIAO2A LVRN RBM33
Column: 12916_2026_4672_MOESM2_ESM.xlsx-Table_S3-Unnamed_10

Genes (83): WDR33 PTGDR MROH8 PRKAG3 CCDC138 CLSTN1 FOXF1 PTPRN2 DNAH11 SFXN2 TRIM9 SLFN5 ZNF639 KLHDC2 XKR5 COX19 GPRC5B ATP11A VPS26C FTH1 EPN3 SPRTN CBFA2T3 SCNN1D GGA3 RPL26L1 PAX6 LSM12 LRP1 KDM2A STUM DDX42 RTF2 COL1A1 IGF2R RFX8 FGFRL1 CARS2 ZNF490 RAET1G APAF1 SKI C8orf58 LSM10 ZNF513 C6orf132 SLC25A24 BPNT2 ZNF274 NOXRED1 PANK1 PFDN2 UNK SLC4A11 TMEM50A GPR152 FLI1 RGS19 MUSTN1 CCNDBP1 RASSF5 MEST CPNE2 ABCG1 TMEM43 WHRN SEPHS2 TOP3A SNAPC2 TPGS1 EXO5 IFI30 MARVELD3 CDC14A PHF11 SP4 MNT NFYA ARF6 ZNF385B UXS1 RERE CAPZB
Column: 12916_2026_4672_MOESM2_ESM.xlsx-Table_S4-Unnamed_10

Genes (76): HOXB4 LMTK1 EHMT2 PACRG VAV3 GNL1 MMRN2 WT1 RILP PIP5K1C CFAP58 TRIM2 MICAL1 PALM ZBTB48 AGO2 ASAP1 DHX16 GAS2L1 SLCO6A1 RIPOR1 TRPM5 CARD9 ILF3 STK11 RBM33 ADAM29 TRIM9 LRP2BP MYO7B RADIL TRPM1 LSP1 ZNF706 SART1 TXNIP HAL C1QTNF8 CACNG2 ESR1 RNF187 TADA2B KLC1 HGFAC DDX51 DEGS2 SRRT KCNK7 TLE2 PDE4C HLTF FEZ1 PHRF1 AKT1 CARHSP1 CALR DAB1 DAAM1 H6PD HDAC4 MED24 CSNK1D TRIM13 ASAH1 GNAO1 DNAJB12 PPP1CA LSM7 PUS10 GABBR1 EPHA2 RASSF1 PPP6R2 LHPP SAMD11 CEBPE
Column: 12916_2026_4672_MOESM2_ESM.xlsx-Table_S5-Unnamed_10

Genes (82): STK31 GGA3 NFYA MNT RNF103 TRRAP CELF5 MUSTN1 TPD52L2 ELP4 MFN2 ADAMTS2 YTHDC2 CCNDBP1 BAG5 BTBD9 VAC14 ITGA11 RPUSD1 FHIP2A MUC2 ZNF467 CA3 COX19 THOC1 C2CD4D ALG3 SLC7A1 FGFRL1 TMEM50A FIP1L1 LMBR1 TJP1 DCAF13 PANK1 POFUT1 EXOC3 SLC2A6 POLE4 E2F5 PCGF2 TPGS1 KHNYN SPTBN4 NINJ1 NR3C1 COX7A2L SLFN5 RABL6 KIRREL3 PGP SNAPC2 OGDHL PPP1CC SP4 LDLRAD3 EPN3 CD247 GLS IQSEC1 TRIM9 DNAAF5 SFXN2 CEP72 TBCD HOXC4 PDE2A GTPBP4 RNF220 NRROS CBX3 RTF2 PTPRB IFI30 TRAF7 PCDHGA4 SPEN GNAS ABCG1 SSBP3 OPTN PTGR2
Column: 12916_2026_4672_MOESM2_ESM.xlsx-Table_S7-Unnamed_10

Genes (74): MTX1 CEP162 GABRD LYST SGSM3 CYB5R5 ESR2 CYP7B1 RASGEF1C VILL INSYN2B KCNC4 JADE1 BEGAIN ASL PANX2 FAAP20 TPCN2 NTHL1 MEGF6 VAV3 RYR2 VDR FBXO16 FLI1 GAS2L1 SPSB4 VCPIP1 SPTLC2 HSD17B2 DHX16 ADAP1 AFAP1 SKOR1 PLXNA1 STK11 SVIL OSBP ALAD PCGF3 SGCA OSBPL6 RASA3 GP9 SERPINE3 UNC13A ZNF395 ELMO1 PALM GNA12 CPEB3 DNAI2 PDLIM3 GPAA1 PDX1 RIPOR2 HSPBP1 PTDSS2 SMAGP ATG4B CBX4 XPOT DGKZ MSANTD1 THOC1 ALG3 RPH3AL TESK2 CHCHD4 TXNRD1 SEC23B DLX4 CARD11 SART1
Column: 12916_2026_4672_MOESM2_ESM.xlsx-Table_S9-Unnamed_10

Genes (71): COMMD1 OR11G2 BMF TEX2 VPS26C SKI CATSPERZ ATXN2 ESPNL GATA5 GOLGA3 FOXE3 WSCD2 ATP6V1C2 H3C6 TENM4 SBSPON KIF26B TBX1 BMP8B UBR4 RHPN2 CELF6 ITPKB CDX1 ETS2 GML PDZD2 ADGRL1 ZNF660 SMAD7 OBSCN MGAT5 BRD4 PON3 RPRML PDE4D PRPSAP1 HDAC4 ARMH1 FLOT1 SMG6 RAB11FIP3 SLC25A24 SNX29 HMGA1 HES6 PEX39 POU6F2 KSR1 CHRNG TYMP C20orf96 MBP KLF14 NCOR2 AGXT TIMP2 ADRA1B ATG16L2 HCN1 EPAS1 IGF2BP1 IGFBP4 PODXL2 NTRK1 PALM2AKAP2 MAFA KCNC4 C6orf136 EEPD1
Column: 12916_2026_4672_MOESM2_ESM.xlsx-Table_S10-Unnamed_16

Paper: PMC12930669
